Paper: PMC6978401
Gene lists read by software from the paper's tables and supplementary files (Rummagene). Names were converted to human gene symbols, whatever the organism studied; row order is not kept.

Column: MGG3-8-e1010-s004.xlsx-Sheet1-Gene1
Caption: Click here for additional data file
Genes (12): MGST1, MTHFS, MTRR, TYMS, MTHFD2, NOS2, DNMT3A, SHMT1, GLRX, GCLC, GPX4, SOD2

Column: MGG3-8-e1010-s004.xlsx-Sheet1-Gene2
Caption: Click here for additional data file
Genes (12): DNMT3A, GLRX, SHMT1, SOD2, TCN2, TYMS, MTHFS, GPX4, MTRR, NOS2, GCLC, MTHFD2
